Paper: PMC11889117
Source: Rummagene, which extracts columns of genes from supplementary tables. Genes are given as human symbols even where the study used another organism, and not in the table's order.

Column: 41467_2024_53820_MOESM4_ESM.xlsx-Table_Primers-Table_S1_Primers_RNAi_and_Crispr_used_in_this_study
Genes (28): DLK1 ACTB ACTA1 MYOG PAX6 MYF5 PPARG FABP4 FOXG1 NKX2-5 PDGFRA TBX3 IRX5 IGF2 IRX3 CEBPA PAX7 NPPA PAX3 NCAM1 MYOD1 FTO HNF4A MAP2 PLIN1 GAPDH MYH6 ACTC1

Column: 41467_2024_53820_MOESM11_ESM.xlsx-Figure_1-Figure_1b
Genes (11): ACTB NCAM1 GAPDH FTO ACTA1 MYH6 MYOD1 PAX7 MYOG MYF5 PAX3

Column: 41467_2024_53820_MOESM11_ESM.xlsx-Figure_S3-Figure_S3a
Genes (18): PDGFRA DLK1 NPC1 FABP4 ACTC1 FOXG1 PAX6 TBX3 PPARG HNF4A PCSK7 NPPA CEBPA PLIN1 APC GAPDH MAP2 NKX2-5
